Paper: PMC8498459
Source: Rummagene, which extracts columns of genes from supplementary tables. Genes are given as human symbols even where the study used another organism, and not in the table's order.

Column: main.nxml--Gene
Caption: correction across all 190,346 analyses. The most significant associations were observed in female vmPFC (**Table 3**)  Significant gene expression difference in the analysis of PTSD cases and controlsGLP2RMBPOTOGLaMOBPaMAFFPAIP2BPIRTLPAR1KPNA1CFHaSLC2A14PCDH8FOSaBCAS1ZDHHC11BERMNNR4A1EDN1aKIF5ARBM3EMP1
Genes (16): BCAS1, EMP1, ERMN, GLP2R, KIF5A, KPNA1, LPAR1, MAFF, MBP, NR4A1, PAIP2B, PCDH8, PIRT, RBM3, SLC2A14, ZDHHC11B
